Paper: PMC6551537
Gene lists read by software from the paper's tables and supplementary files (Rummagene). Names were converted to human gene symbols, whatever the organism studied; row order is not kept.

Column: main.nxml--Gene
Caption: as idiopathic infantile hypercalcemia due to mutations in CYP24A1, involved in vitamin D metabolism (**Table 1**)  Genetic etiologies of pediatric nephrocalcinosisSLC12A1KCNJ1CLCNKBBSNDCASRCLCN5OCRLCLDN16CLDN19Continuous deletion syndrome, hemizygous deletion of 1.5–1.8 Mb on chromosome 7q11.23Includes ELN, LIMK1, RFC2CYP24A1
Genes (8): CLCNKB CYP24A1 KCNJ1 OCRL CASR BSND SLC12A1 CLCN5
